Paper: PMC7979543
Source: Rummagene, which extracts columns of genes from supplementary tables. Genes are given as human symbols even where the study used another organism, and not in the table's order.

Column: 41388_2021_1690_MOESM1_ESM.doc-0-GENE
Caption: irradiation (IR) were enriched using an anti-HA antibody and identified by mass spectrometry (Fig. **1**)  Supplementary materials
Genes (29): ARCN1, HUWE1, KLHL12, HACD3, IPO9, HSPA1A, CAND1, IRS4, ILF3, GPS1, LRPPRC, LARS1, CDC5L, HLTF, IPO7, IGF2BP3, CAD, ATAD3A, ATP2A2, CUL4A, GART, EFTUD2, GCN1, DIS3, DTL, DCAF11, ADAR, HNRNPUL2, DDB1

Column: 41388_2021_1690_MOESM1_ESM.doc-0-GENE_1
Caption: irradiation (IR) were enriched using an anti-HA antibody and identified by mass spectrometry (Fig. **1**)  Supplementary materials
Genes (26): SRM, SON, PRPF6, SYNCRIP, SMC2, PHB2, SERBP1, RANBP2, SEC16A, RUVBL1, UBC, PRRC2C, NUP205, MCM7, USP9X, NSUN2, NPEPPS, PLEC, MDN1, XPO1, PRKDC, MSH2, MYO1B, SMC1A, SLC25A13, YWHAB

Column: 41388_2021_1690_MOESM1_ESM.doc-1-GENE
Caption: irradiation (IR) were enriched using an anti-HA antibody and identified by mass spectrometry (Fig. **1**)  Supplementary materials
Genes (36): SLC25A1, GCN1, COQ8A, PRKDC, ATAD3A, PSMC1, RANBP2, DTL, SLC25A11, MDN1, HRNR, DYNC1H1, YARS1, HSPA8, IMPDH2, STAU1, SEC16A, DDX39A, RPL18, HUWE1, GPS1, SNRNP200, SLC25A6, CDK1, HSPB1, FASN, SLC25A5, AIFM1, DDB1, CCT8, USP9X, SYNCRIP, CUL4A, FLNA, YWHAQ, RUVBL1
